Paper: PMC10977403
Source: Rummagene, which extracts columns of genes from supplementary tables. Genes are given as human symbols even where the study used another organism, and not in the table's order.

Column: JCMM-28-e18241.nxml-TABLE_1-Gene
Genes (6): NTN3, NTN1, NTNG1, NTN4, NTN5, NTNG2
